Gene lists read by software from the paper's tables and supplementary files (Rummagene). Names were converted to human gene symbols, whatever the organism studied; row order is not kept.

Genes (157): ADAM12, AHNAK, ALK, ALKAL1, ALOX15, ANKMY1, ANO9, APMAP, ARHGEF17, ASPA, ATP11B, ATP2A1, BCL7A, BFAR, BIRC5, C1QTNF2, CATSPER4, CCDC13, CCDC178, CFTR, CHL1, CIMAP2, CMTR2, COL1A1, CORO7, CPLANE1, CTPS2, CTSE, CYP2B6, CYP2E1, DCAF6, DHX58, DLGAP3, DNAJB7, DOCK7, ELK3, EPHA8, ETAA1, EXOC7, EXOSC8, FAM135A, FAM47B, FBN1, FES, FHL3, FNIP1, FOXK2, FRG1, FTCD, GET1, GLYCTK, GNAQ, GOLGB1, HEATR4, HEXA, HIPK4, HK3, HMMR, HSD17B1, HSPA4L, IL27RA, IRAK4, ITGB8, KCNH6, KCTD16, KLHL8, KLRC1, LAMA1, LAMC1, LAMC2, LCOR, LGALS12, LMO7, LOXL2, LRP4, LYL1, MAGEC1, MAMDC4, MAP3K15, MBD4, MCM5, MR1, MRPL16, MSH3, MUC7, MZT2B, NBAS, NECAP1, NEUROD1, NOTCH3, NR2C1, NSRP1, OAF, OR10G3, OR2AT4, OR2M5, OR5L2, PAPLN, PASK, PDGFB, PEAK3, PICK1, PLEK2, PLEKHA4, PLXNA3, POLE2, PPP1R3F, PRAMEF1, PRDM1, PRDX1, PSG11, RAD1, RANBP2, RBMX, RFFL, RHBDF1, RHD, RIMBP2, RNF133, RP1, SEMA4G, SEMG2, SERPINB13, SESN2, SLC12A1, SLC16A14, SLC25A19, SLC35B4, SLC41A3, SP4, SRPRB, SSX4, SYNE1, TCF25, TDRD1, TET1, TET2, TEX261, TFB2M, TLCD5, TMEM184A, TREML4, TRMT44, TSHZ2, TYRP1, UGT2B28, VCX, WDR64, ZBTB16, ZFP28, ZNF200, ZNF347, ZNF426, ZNF497, ZNF524, ZNF638, ZNF75A
Column: Table_1.xls-D1D2D3-gene_name
Caption: identified from exome sequencing of three sporadic, non-syndromic CHD patient-parent trios in high-altitude areas (**Supplementary Table 1**)  Click here for additional data file

Genes (179): ADAMTS1, ADAMTS14, ADAMTS3, ADAMTSL1, ADGRE3, ADGRL2, ADH4, AFAP1L2, AFF4, ALDH3B2, ALPI, ALPP, AMZ1, ANO5, AP5S1, APOB, ARHGAP30, ARHGAP5, ARHGEF17, ARID4A, ARL6IP5, ASPM, ATP10A, B4GALNT3, BNIP5, BPIFA2, BRPF3, BRWD1, BTBD16, C1QTNF2, CABCOCO1, CAMSAP2, CAPN12, CARD10, CBLB, CBX4, CEP104, COL9A3, CRYZ, CSGALNACT1, CSK, CST8, CTRC, CTTNBP2, CYP4A11, DCT, DCTN4, DDR2, DGCR2, DHRS4L2, DNAAF2, DNAH10, DNAI1, EIF3I, FASTKD2, FCGBP, FGF8, FOXF2, FRG1, GARIN4, GCC2, GFM2, GIGYF1, GLIS1, GPATCH2, GPN3, GPR32, GRIN3A, GRIN3B, HELZ2, HERC2, HERC3, HLA-DRB5, HMCN1, HSD17B12, HSF5, ICA1, IGSF21, JAG1, KATNIP, KCNH2, KIR2DS4, KMT2C, L3HYPDH, LCA5L, LCOR, LIG3, LRIT1, LTBP1, LUC7L, MAP3K3, MICAL1, MIF, MMAB, MNMIP1, MPHOSPH10, MRPL33, MS4A14, MVD, NBAS, NCAPD2, NCAPD3, NF2, NFE2L3, NHLRC1, NOXA1, NPHP3, NSD1, NUMA1, OR13C8, OR2T35, OR4A5, OR4C46, OTOF, PABPC1, PABPC3, PEX2, PEX26, PHLPP2, PKD1L1, PKDREJ, PMFBP1, POLH, PSG5, PUS3, RELN, RILP, RMP64, RORA, SALL2, SART3, SCN10A, SCNN1D, SCUBE1, SERPINI1, SESN2, SLC11A2, SLC27A6, SLC9A9, SLC9C2, SMG9, SND1, SPHKAP, SPNS3, SYNE1, TAS2R50, TBCK, TBL1Y, TDG, TELO2, TERF1, THUMPD1, TMC2, TMC7, TMPRSS15, TOE1, TRIM46, TROAP, TSLIG1, TTC17, TTLL3, TTN, TYK2, UBR4, UNC93A, USP31, VEPH1, WBP2NL, WDR64, WFDC2, ZBTB16, ZBTB48, ZFP64, ZFYVE26, ZNF16, ZNF276, ZNF559, ZNF662, ZNF692
Column: Table_1.xls-MQ1-2-3-gene_name
Caption: identified from exome sequencing of three sporadic, non-syndromic CHD patient-parent trios in high-altitude areas (**Supplementary Table 1**)  Click here for additional data file

Genes (9): ADGRA1, ENPP2, LGR5, NISCH, RAB40AL, RNF215, SESN2, SLIT3, VCX
Column: Table_1.xls-MSMFM3-gene_name
Caption: identified from exome sequencing of three sporadic, non-syndromic CHD patient-parent trios in high-altitude areas (**Supplementary Table 1**)  Click here for additional data file

Paper: PMC8260953
